Paper: PMC5866790
Gene lists read by software from the paper's tables and supplementary files (Rummagene). Names were converted to human gene symbols, whatever the organism studied; row order is not kept.

Column: v1.xml-Table_2-Unnamed_0
Genes (23): ZNF446 TP53BP2 UBQLN2 MEOX2 PAX6 TP53 RAD23A UBAC2 DAZAP2 RAD23B RPH3A PROP1 PTCD3 MEOX1 CGGBP1 PSMD4 UBQLN1 MID2 ZNF250 TTC23L PAX5 MAGEA12 MCM6

Column: v1.xml-Table_3-Unnamed_0
Genes (7): UBE3A ECI2 MAPK6 HERC2 ECH1 HIF1AN NEURL4
